Paper: PMC7202871
Gene lists read by software from the paper's tables and supplementary files (Rummagene). Names were converted to human gene symbols, whatever the organism studied; row order is not kept.

Column: aaz0571_Table_S3.xlsx-Sheet1-Unnamed_12
Caption: aaz0571_Table_S3.xlsx
Genes (45): ADGRL3, AFAP1, AMHR2, AQP12A, ARPIN, BRD7, CSMD3, DEGS2, DHX30, EHD1, EXOC3L2, GRIK3, HVCN1, INHBB, IRF4, JAK3, LFNG, MAP3K14, MNX1, MTMR1, NRG1, OAZ1, PLAGL1, PLXND1, POM121L12, PON1, RBCK1, RCC1L, RCOR1, RPS6KA2, SHISA6, SKI, SLC7A4, SORBS3, TMEM114, TMEM184B, TP53I11, TSR1, VMA21, VWA7, ZBTB21, ZFP57, ZNF311, ZNF469, ZXDA
